Paper: PMC9031838
Source: Rummagene, which extracts columns of genes from supplementary tables. Genes are given as human symbols even where the study used another organism, and not in the table's order.

Column: pharmaceutics-14-00886.nxml--Protein_Family
Caption: the known mechanisms of cell membrane repair are described (Figure 1) and summarized in **Table 2**  A summary of the key proteins involved in plasma membrane repair. See text for detailsAnnexinsSNARE proteinsSYT7S100A11DysferlinMG53ESCRT-IIIESCRT-IALIXALG-2ASM
Genes (6): S100A11, TRIM72, PDCD6IP, SYT7, PDCD6, SMPD1
